Gene lists read by software from the paper's tables and supplementary files (Rummagene). Names were converted to human gene symbols, whatever the organism studied; row order is not kept.

Genes (6): CDC42, BRCA2, GRB2, B2M, LITAF, FGL2
Column: 41598_2024_Article_62425.nxml-Table_1-Abbreviation

Genes (8): BRCA2, IL2, GRB2, LITAF, CDC42, B2M, FGL2, CD274
Column: 41598_2024_62425_MOESM1_ESM.pdf-20-Gene; 41598_2024_62425_MOESM1_ESM.pdf-21-Gene; 41598_2024_62425_MOESM2_ESM.xlsx-Outgroup_species-Gene

Paper: PMC11109183
